Paper: PMC11677240
Source: Rummagene, which extracts columns of genes from supplementary tables. Genes are given as human symbols even where the study used another organism, and not in the table's order.

Column: elife-95106-fig7-data1.xlsx-7F-Unnamed_0; elife-95106-fig7-data1.xlsx-7H-Unnamed_0; elife-95106-fig7-data1.xlsx-7J-Unnamed_0; elife-95106-fig7-data1.xlsx-7J-Unnamed_13
Genes (10): IL1B, IL13, IL10, IL6, IL4, IL1A, CXCL8, IL1R1, IL2, TNF

Column: elife-95106-fig8-data1.xlsx-8A-Gene; elife-95106-supp5.xlsx-IMMUNE_CELL_MARKERS-Gene
Genes (18): CD80, CD3G, CCL2, CCL4, MRC2, CD86, CCL8, TERT, CXCL12, PDCD1, CCL3, CD4, CCL5, FOXP3, ENTPD1, CD163, MRC1, CD8A

Column: elife-95106-fig8-figsupp1-data1.xlsx-S8F-Unnamed_0
Genes (5): TNF, CXCL8, IL1R1, IL2, IL6

Column: elife-95106-supp2.xlsx-cytokine_related_TRF2_targets-Gene_Name
Genes (6): IL17REL, IL2RB, IL1RAPL1, CXCR6, IL1R1, IL1R2

Column: elife-95106-supp2.xlsx-TRF2_peaks_1000_bp_of_TSS-Nearest_Ensembl
Genes (351): SHANK2, CCZ1, HIVEP2, TTC9, KRTAP10-2, BMP1, TAC4, KRTAP10-11, SNX16, KRT86, CLDN1, PRDM6, USP17L22, GRM4, LUZP2, BTN3A2, FOXP2, NDRG1, TMEM177, RBFOX1, CCN5, TRPC5, NRG1, IKZF4, SLC7A3, OR4A15, GRM1, GCNT2, PRKCE, SLITRK5, IL17REL, USP17L26, FSCN3, SLC8A2, FSD2, SSC5D, SCARA5, TENM4, TLDC2, JPH2, OPN4, SSC4D, SPRR4, WSCD1, CXCR6, VN1R4, PLEKHO2, LRRC32, PLEKHH2, BPI, RTBDN, NOS1, CASP14, RD3, RASGRF1, SST, VSTM2L, CCDC22, DMTN, MCTP2, KLHDC9, EIF3C, CHRFAM7A, ACSL1, NTM, STXBP5L, SCRN1, SNX12, TSHZ2, ERC1, RUFY3, RIMS1, GFRA1, RHOC, SLC15A1, ST8SIA1, CD55, SPINK13, MAP3K12, ALPI, CASP7, NPY5R, CSF1, DLGAP1, GLIS3, FGF9, PAXBP1, CHD4, PPP2R2C, RGS16, RGS3, PSG6, KCNH2, CNOT10, HSPBP1, CCDC146, MYO3B, LILRB1, ZFHX3, TRHR, EIF4G1, SOX5, PREP, PSG1, ARAP3, SERPINB13, SCN9A, RNF128, DMD, SOFU1, DNAJA4, MGAM2, MTFR1L, LMF1, SLC5A1, IGDCC4, SLC26A7, CD300A, GPR85, CLEC12B, WNT8B, PI3, IL1R1, TGM2, NFE2L1, ZNF860, SELPLG, GRIK1, TMEM100, ALDH3A1, SEMA6D, MAP3K2, REM2, ZDHHC15, KLC3, MECOM, CRACR2A, STAT6, SMAP2, CABIN1, OR1N2, AXL, IQCJ, KRT77, CNMD, PRLH, KIAA1958, WFDC12, SYT14, TFAP4, TPM4, RPL26, DGKA, FOXS1, TM6SF2, MDGA2, CLRN1, TINAGL1, LCE1C, UBE2K, MLLT3, TRPA1, CHRM2, MRTFA, ADGRE5, THRA, NDNF, COLQ, EPHA10, CDC25B, MAP2, PHKA1, RBFOX2, IL1R2, DIXDC1, RYR3, EMP2, C17orf58, MAF, BACH1, FRAS1, GGT5, TRPV1, COL6A1, GOLM2, KCNIP1, DTNA, S100A14, GGA2, SLC6A6, ADAMTS18, USP17L29, TRPC7, EPHX2, HMGA2, SGCA, EPHX4, USP17L10, GDF5, MTOR, CCR9, CMTM3, KRTAP10-10, TERF2, USP17L13, THAP10, SERINC2, NTRK2, HIF3A, SLITRK2, SLC12A5, ALOX12B, PPP1R3E, SNX32, FST, CACNG4, GPR68, NOMO1, PAGE3, PSMC2, OR1M1, CPNE5, CDK8, USP17L24, PSG2, MS4A10, SORCS1, CACNG3, KCNH7, IQGAP2, LMO2, CCL19, CLEC17A, LIN28A, SIGIRR, ELP3, USP17L25, ZIC1, GAPDHS, SLCO5A1, KRTAP22-2, APOA2, FEZ1, PACSIN2, CYB5R3, DGKI, CD1B, CCN1, MAX, PLXNB2, XKR9, COLGALT2, ADGRG1, FGFR4, DIS3, NSG1, LSAMP, MPPED2, HSD17B6, CTSS, PCGF3, NTNG2, KRT8, TMEM220, DAB2, VANGL1, ADAR, GLT1D1, PAFAH1B3, EPB41L1, IL2RB, GCDH, NDRG2, ETV3, RABGAP1L, YJU2, TERT, PTCH1, TRIM7, USP39, MICAL2, AMPD3, CSDC2, SLCO2A1, SLC6A9, RALYL, PRRT4, HSD17B2, USP17L2, USP17L27, WNT10B, BTN3A3, PRMT8, SLC11A1, RHOBTB2, RAET1E, SAMD14, ZNF331, ZNF232, ARK2C, DRP2, CPED1, PLA2G7, MUC16, PDE1C, RAPH1, MAP3K13, HAPLN1, GAL3ST4, STMN4, CHRNA2, WNT9B, ATN1, SLC48A1, KLHL32, POU4F1, SLC6A3, WASF2, BCL9, PSG8, LRFN2, UGT1A6, CEACAM5, CDH13, PSMA8, APOBEC1, HTATIP2, PAX3, RBMS1, MAD2L2, C3, INHA, SPATA13, ARHGAP6, CASC3, ARRB1, ARHGAP24, NME1-NME2, WNT16, ARHGEF15, SLC45A3, NCKAP1L, ITGA2, ERAP1, DYNC1I1, RIMBP3C, MEIS2, KIRREL1, SLC39A12, LCE4A, PSMF1

Column: elife-95106-supp2.xlsx-TRF2_peaks_1000_bp_of_TSS-Gene_Name
Genes (392): DGKI, MTOR, LSAMP, BTN3A2, ARHGAP6, NDRG1, PSMF1, FRAS1, HIF3A, FOXS1, WNT8B, GGA2, NDNF, SLITRK5, FGF9, KRT77, RALYL, PSG7, CCR9, DRP2, VSTM2L, WNT10B, CLRN1, PREX2, USP17L15, RIMBP3, ZFP14, SPINK13, KRT8, DAB2, CLEC12B, CLDN1, OPN4, CA12, GRM1, PPP1R3E, APOBEC1, S100A14, SORCS1, PSMA8, CXCR6, ZIC1, MAF, IQCJ, BAHCC1, KCNH2, VANGL1, SLC25A15, PLXNB2, MICAL2, GRM4, LMF1, KRTAP22-2, LILRB1, SLCO5A1, ZNF860, SLC48A1, CTSS, PPM1E, SOX5, NPY5R, SOFU1, PRRT4, NFE2L1, MS4A10, KRTAP10-11, LMO2, NCKAP1L, PSG1, TRPV1, ERC1, POU4F1, SELPLG, SNX16, SCN9A, ELP3, GOLGA6L1, GGT5, GPR139, CACNG3, DIS3, SLC7A3, NBL1, CSDC2, ZDHHC15, BMP1, USP17L22, CHD4, BACH1, CCZ1, USP17L4, CCN1, SSC5D, SCARA5, RGS3, SLC6A9, TLDC2, IL1R2, ALPI, RTBDN, MAP3K2, SST, CSF1, MAP3K13, NOMO1, STMN4, FOXP2, PREP, MUC16, HSPBP1, EPHX2, PHKA1, CASP14, IQGAP2, SPRR4, GLIS3, PAX3, SIGIRR, ADAR, WNT16, CYB5R3, HAPLN1, BCL7A, ETV3, NTRK2, CPNE5, EIF3C, USP17L1, RABGAP1L, CHRM2, SNX32, GDF5, ARL14EPL, CMTM3, ALDH3A1, DUX4, USP17L7, EIF4G1, EMP2, LIN28A, TRIM7, ONECUT1, PLEKHO2, AMPD3, CHRFAM7A, CASP7, CHRNA2, MAD2L2, IKZF4, GOLM2, PDE10A, IL1RAPL1, LCE4A, CASC3, SLC45A3, ADAMTS18, SAMD14, NTM, SLC6A3, HSD17B2, USP17L2, ZNF232, CEACAM5, PAXBP1, AXL, GCNT2, WSCD1, RD3, SLC39A12, MAP2, GCDH, SPATA13, RBFOX2, PRDM6, C17orf58, DIXDC1, TMEM100, ZNF71, ZNF331, BCL9, SERPINB13, CLEC17A, YJU2, USP17L26, GAPDHS, LRFN2, USP17L3, RAET1E, UGT1A6, ARAP3, PRMT8, COLGALT2, SLCO2A1, GPR85, MMP16, SLC15A1, USP17L29, PRLH, OR1N2, SGCA, OR1M1, TINAGL1, TTC9, CACNG4, LUZP2, SLC26A7, KLHDC9, FSCN3, GNAQ, KIRREL1, USP17L27, COLQ, TGM2, THRA, STAT6, NRG1, NOS1, PLEKHH2, ARHGEF15, LCE1C, PACSIN2, MRTFA, ITGA2, DMTN, RBFOX1, NPIPB9, RIMS1, USP17L24, GFRA1, DGKA, CPED1, PRKCE, CCDC146, RPAP3, CABIN1, NME2, WNT9B, KRT86, RNF128, DMD, WASF2, HTATIP2, SPATA31C1, REM2, PAFAH1B3, NDRG2, LIMD1, PSMC2, SYT14, HSD17B6, KIAA1958, RPL26, ST8SIA1, RASSF5, HMGA2, PTCH1, SNX12, PCGF3, TMEM177, ARRB1, PLA2G7, GRIK1, STXBP5L, IGDCC4, NSG1, ACSL1, COL6A1, CRACR2A, CD55, SLC8A2, UBE2QL1, TERT, USP17L10, CCN5, USP17L13, RYR3, THAP10, EPB41L1, MDGA2, MTFR1L, ERAP1, TRPC7, KRTAP10-2, UBE2K, FSD2, KRTAP10-10, PAGE3, PSG2, SMAP2, EPHX4, WFDC12, SEMA6D, HHIP, GOLGA6L6, ARK2C, C3, CDK8, CDC25B, TRPA1, DTNA, DLGAP1, RASGRF1, NOMO2, TPM4, MPPED2, FEZ1, FGFR4, SLC11A1, NRXN3, MAX, ADGRG1, MLLT3, CASTOR2, RAPH1, NTNG2, RUFY3, RHOC, KCNH7, RHOBTB2, MAP3K12, PSG8, TAC4, FST, GLT1D1, KLC3, GAL3ST4, SSC4D, MEIS2, JPH2, CNMD, RIMBP3C, PI3, ZFHX3, NPEPL1, CCDC22, USP17L8, PSG6, INHA, KCNIP1, HS3ST3B1, PPP2R2C, SLC6A6, CD300A, ZDHHC3, MECOM, GPR68, SERINC2, TENM4, BTN3A3, IL1R1, CNOT10, DYNC1I1, SLC5A1, XKR9, SCRN1, TERF2, RBMS1, OR4A15, EPHA10, VN1R4, KCNJ5, APOA2, IL17REL, ARHGAP24, ALOX12B, HIVEP2, DNAJA4, JRK, MCTP2, SHANK2, TMEM220, TRHR, TM6SF2, TSHZ2, OTUD7B, MYO3B, CCL19, TRPC5, CD1B, SLC12A5, CDH13, KLHL32, IL2RB, TFAP4, MRPS21, USP17L25, LRRC32, USP39, RGS16, SLITRK2, ATN1, PDE1C

Column: elife-95106-supp5.xlsx-CORRELATION_IL1R1-Correlated_Gene
Genes (9): CXCL12, MRC1, CD4, ENTPD1, CCL2, CD3G, CCL8, TERT, CD163
